Paper: PMC12033112
Source: Rummagene, which extracts columns of genes from supplementary tables. Genes are given as human symbols even where the study used another organism, and not in the table's order.

Column: 439_2025_Article_2737.nxml-Table_2-Gene; 439_2025_2737_MOESM3_ESM.xlsx-Table_S4_diagnostic_details-Unnamed_2; 439_2025_2737_MOESM3_ESM.xlsx-Table_S4_diagnostic_details-Unnamed_3
Genes (13): ABCA4 CEP290 CHM CNGA1 CYP4V2 EYS MYOC PDE6B RCBTB1 RHO RPGR TOPORS USH2A

Column: 439_2025_2737_MOESM3_ESM.xlsx-Table_S1_gene_list-Supplementary_Table_S1_Genes_included_in_this_RP_study_with_mode_of_inheritance
Genes (487): ABCA4 ABCB6 ABCC6 ABHD12 ACBD5 ACO2 ACTB ACTG1 ADAM9 ADAMTS10 ADAMTS17 ADAMTS18 ADAMTSL4 ADGRV1 AFG3L2 AGBL5 AGK AGPS AHI1 AIPL1 AIRE ALDH18A1 ALDH1A3 ALMS1 ALPK1 AMACR ANAPC1 ANTXR1 AP3B2 ARHGEF18 ARL13B ARL2BP ARL3 ARL6 ARMC9 ARSG ATAD3A ATF6 ATG7 ATOH7 B3GALNT2 B3GLCT B9D2 BBS1 BBS10 BBS12 BBS2 BBS4 BBS5 BBS7 BBS9 BCOR BEST1 BFSP1 BFSP2 BLTP1 BMP4 C12orf57 C19orf12 C1QTNF5 CABP4 CACNA1F CACNA2D4 CAPN5 CBS CC2D2A CDH23 CDH3 CDHR1 CENPF CEP104 CEP164 CEP250 CEP290 CEP41 CEP78 CEP83 CERKL CFAP410 CFAP418 CFH CHD7 CHM CHMP4B CHRDL1 CIB2 CISD2 CLDN19 CLN3 CLN5 CLN6 CLN8 CLRN1 CNGA1 CNGA3 CNGB1 CNGB3 CNNM4 COG4 COL11A1 COL11A2 COL18A1 COL2A1 COL4A1 COL9A1 COL9A2 COL9A3 CPAMD8 CPLANE1 CRB1 CRPPA CRX CRYAA CRYAB CRYBA1 CRYBA4 CRYBB1 CRYBB2 CRYBB3 CRYGC CRYGD CRYGS CSPP1 CTC1 CTDP1 CTNNA1 CTNNB1 CTSD CTSF CWC27 CYP1B1 CYP27A1 CYP4V2 CYP51A1 DDX59 DHCR7 DHDDS DNAJC30 DNM1L DNMBP DOCK6 DPAGT1 DRAM2 DYNC2H1 EED EFEMP1 EIF2B2 ELOVL4 EPG5 EPHA2 ERCC2 ERCC3 ERCC6 ERCC8 ESCO2 EXOSC2 EYS FAM161A FAR1 FAT1 FBN1 FDXR FKTN FLVCR1 FOXC1 FOXD3 FOXE3 FRAS1 FREM1 FREM2 FTL FYCO1 FZD4 GALK1 GALM GALT GCNT2 GDF6 GEMIN4 GFER GJA1 GJA3 GJA8 GLI3 GNAT1 GNAT2 GNB3 GNPAT GNPTG GPR143 GPR179 GRIP1 GRK1 GRM6 GRN GTF2H5 GUCA1A GUCA1B GUCY2D GZF1 HARS1 HCCS HGSNAT HK1 HMX1 HSF4 HTRA2 HYCC1 HYLS1 IDH3A IDH3B IFT140 IFT172 IFT27 IFT54 IFT74 IKBKG IMPDH1 IMPG1 IMPG2 INPP5E INPP5K INTS1 IQCB1 JAG1 JAM3 KCNJ13 KCNV2 KIAA0586 KIAA1549 KIF11 KIF7 KIZ KLC2 KLHL7 KMT2D LAMA1 LAMB2 LCA5 LCAT LIM2 LONP1 LRAT LRIT3 LRP2 LRP5 LSS LTBP2 LZTFL1 MAB21L2 MAF MAK MAN2B1 MAPRE2 MECR MED12 MED27 MERTK MFF MFN2 MFRP MFSD8 MIP MITF MKKS MKS1 MMACHC MORC2 MSMO1 MSTO1 MTRFR MTTP MYH9 MYO7A MYOC MYRF NAA10 NACC1 NBAS NDP NEUROD1 NF2 NHS NMNAT1 NPHP1 NPHP3 NPHP4 NR2E3 NR2F1 NRL NUP188 NYX OAT OCRL OFD1 OPA1 OPA3 OPN1LW OPN1MW OPN1SW OTX2 P3H2 PANK2 PAX2 PAX6 PCARE PCDH15 PCYT1A PDE6A PDE6B PDE6C PDE6G PDE6H PDXK PEX1 PEX10 PEX11B PEX12 PEX13 PEX14 PEX16 PEX19 PEX2 PEX26 PEX3 PEX5 PEX6 PEX7 PHYH PIGL PIK3C2A PISD PITX2 PITX3 PLA2G5 PLK4 PLOD3 PMM2 PNPLA6 POC1B POLG POMGNT1 POMT1 POMT2 PORCN PPT1 PRCD PRDM13 PROM1 PRPF3 PRPF31 PRPF4 PRPF6 PRPF8 PRPH2 PRPS1 PRR12 PRSS56 PTCH1 PUF60 PXDN RAB18 RAB28 RAB3GAP1 RAB3GAP2 RARB RAX RAX2 RBP3 RBP4 RCBTB1 RD3 RDH12 RDH5 REEP6 RERE RGS9 RGS9BP RHO RIGI RIMS2 RIPK4 RLBP1 ROM1 RP1 RP1L1 RP2 RP9 RPE65 RPGR RPGRIP1 RPGRIP1L RS1 RTN4IP1 SAG SALL1 SALL4 SBF2 SC5D SCAPER SCLT1 SDCCAG8 SH3PXD2B SHH SIL1 SIX6 SLC16A12 SLC24A1 SLC25A46 SLC2A1 SLC33A1 SLC38A8 SLC44A1 SLC4A4 SLC52A2 SMCHD1 SMO SMOC1 SNRNP200 SOX2 SPATA7 SPG7 SRD5A3 SREBF1 SSBP1 STN1 STRA6 STX3 TBC1D20 TCTN1 TCTN2 TCTN3 TDRD7 TENM3 TFAP2A TIMM8A TIMP3 TINF2 TLCD3B TMEM107 TMEM126A TMEM138 TMEM216 TMEM218 TMEM231 TMEM237 TMEM67 TMEM98 TOPORS TPP1 TREX1 TRIM32 TRNT1 TRPM1 TSPAN12 TTC8 TTLL5 TTPA TUB TUBB4B TUBGCP4 TUBGCP6 TULP1 UCHL1 UFM1 UNC119 USH1C USH1G USH2A USP45 VCAN VIM VPS13B VSX2 WDPCP WDR19 WFS1 WHRN WRN XYLT2 YAP1 ZEB2 ZFYVE26 ZNF408 ZNF423 ZNF526 ZNHIT3

Column: 439_2025_2737_MOESM3_ESM.xlsx-Table_S6_diagnosed_RP_gene-Supplementary_Table_S6_Gene_distribution_of_the_diagnosed_RP_cases_in_this_study_and_the_previous_study_by_Jin_et_al_2023
Genes (22): ABCA4 CEP290 CHM CNGA1 CRX CYP4V2 EYS HK1 IFT140 IMPG2 MYOC PDE6B PROM1 PRPF8 PRPH2 RCBTB1 RHO RP1L1 RPGR RPGRIP1 TOPORS USH2A
